Gene lists read by software from the paper's tables and supplementary files (Rummagene). Names were converted to human gene symbols, whatever the organism studied; row order is not kept.

Genes (18): FAU PSMD1 RPS13 RPS15 RPS16 RPS17 RPS18 RPS19 RPS20 RPS21 RPS23 RPS24 RPS25 RPS26 RPS27 RPS28 RPS29 RPS5
Column: DataSheet1.docx-0-No
Caption: Click here for additional data file

Paper: PMC8764198
